Paper: PMC12146211
Gene lists read by software from the paper's tables and supplementary files (Rummagene). Names were converted to human gene symbols, whatever the organism studied; row order is not kept.

Column: JCMM-29-e70641-s001.docx-0-Antibody
Genes (9): HMGB1, SLC7A11, GPX4, SLC40A1, CD68, GAPDH, IL6, PTPRC, TP53

Column: JCMM-29-e70641-s001.docx-1-Gene
Genes (11): SLC40A1, GPX4, TFRC, PTGS2, TP53, IL6, HMGB1, CCL2, GAPDH, SLC7A11, FTH1
